Paper: PMC8383823
Source: Rummagene, which extracts columns of genes from supplementary tables. Genes are given as human symbols even where the study used another organism, and not in the table's order.

Column: v1.xml-Table_1-Gene
Genes (7): CXCL10, IFIH1, IFIT2, IFNL1, ISG15, KCNJ15, RIGI
